Source: Rummagene, which extracts columns of genes from supplementary tables. Genes are given as human symbols even where the study used another organism, and not in the table's order.

Genes (7): DUSP1, FOS, GAPDH, IL6, OGG1, STMN1, TERT
Column: pone.0049677.pdf-1-Unnamed_3

Paper: PMC3504145
